Gene lists read by software from the paper's tables and supplementary files (Rummagene). Names were converted to human gene symbols, whatever the organism studied; row order is not kept.

Genes (5): GAPDH, SOD1, HMOX1, SOD2, GPX4
Column: DM2022-4539932.nxml--Gene_name
Caption: RNA. The primer sequence of the target gene after reverse transcription is shown in **Table 1**  qRT-PCR primersFP1Ptgs2GPX4Nrf2HO-1SOD1SOD2GAPDH

Paper: PMC8888041
